Source: Rummagene, which extracts columns of genes from supplementary tables. Genes are given as human symbols even where the study used another organism, and not in the table's order.

Genes (7): NLRP3, ATP7A, ATP7B, PDHA1, GLS, NFE2L2, SLC31A1
Column: fmed-12-1520400.nxml-Table_1-Gene

Paper: PMC11955502
